Source: Rummagene, which extracts columns of genes from supplementary tables. Genes are given as human symbols even where the study used another organism, and not in the table's order.

Genes (7): SOX10 CD44 CD24 PROM1 ALDH1A1 EPCAM SOX9
Column: 10549_2020_5719_MOESM2_ESM.docx-3-BCSC_markers
Caption: Supplementary file2 (DOCX 30 kb)

Genes (8): CD24 EPCAM ALDH1A3 SOX10 CD44 ALDH1A1 SOX9 PROM1
Column: 10549_2020_5719_MOESM2_ESM.docx-4-BCSC_markers
Caption: Supplementary file2 (DOCX 30 kb)

Paper: PMC7320923
